Source: Rummagene, which extracts columns of genes from supplementary tables. Genes are given as human symbols even where the study used another organism, and not in the table's order.

Genes (9): B2M COL1A1 COL3A1 COMP FURIN MMP9 MYH11 SMAD2 SMAD3
Column: pone.0311817.s001.docx-0-Gene

Paper: PMC11469592
